Source: Rummagene, which extracts columns of genes from supplementary tables. Genes are given as human symbols even where the study used another organism, and not in the table's order.

Genes (9): CACNA1B CUBN DNAAF1 GPATCH3 KCNJ5 LAMC3 PARP1 TUBB1 VWA5A
Column: mmc1.xlsx-Sheet1-Journal_of_Genes_and_Diseases
Caption: Multimedia component 1

Paper: PMC9485282
